Source: Rummagene, which extracts columns of genes from supplementary tables. Genes are given as human symbols even where the study used another organism, and not in the table's order.

Genes (274): ABL1 ACE2 ADRB2 AKAP13 AMBRA1 ANKRD9 APP ARHGEF10 ARHGEF7 ARID1A ARID2 ASXL1 ASXL2 ATF2 ATM ATMIN ATXN7 ATXN7L3 BAP1 BIN1 BLM BMI1 BRCA1 BRCA2 BRD8 CA2 CAPZA2 CBL CCDC68 CCDC8 CCNB1 CCNB2 CCNC CCND2 CCND3 CCNE1 CCNT1 CDC20 CDC37 CDK1 CDK2 CDK2AP1 CDK5RAP2 CDKN1A CHD3 CHD4 CISH CLIP1 CLK2 CLTA CLTB CLTC CNOT1 COL4A1 COL4A2 COL9A1 CTNNB1 CUBN CUL3 CUL4B CUL7 CXXC1 CYBA DAPK1 DCAF8 DLAT DMAP1 DNAJC6 DNMT3B DNMT3L DYRK1A E2F1 E2F3 E2F4 EHMT1 EIF3C ELOA2 ELOC EP300 EP400 EPC1 EPC2 EPN2 EPOR ERBB2 ERCC2 FASN FAT1 FBXO8 FBXW7 FGG FH FLCN FOXD4L6 FOXO1 FOXR1 GABRA1 GAK GC GPS1 GRWD1 GSK3B GTF3C1 HDAC1 HERC2 HIF1A HIP1R HOMER1 ING1 ING3 IRS1 IRS2 JAZF1 KAT2A KAT2B KAT5 KDM1A KDM6A KDR KEAP1 KIT KLHDC2 KLHDC3 KLHL2 KLHL40 KMT2A KMT2C KNG1 KPNA4 KRAS LATS1 LNPK LRIG1 LRRK2 LYPD3 MAFK MAGEA11 MAML2 MAP1B MAPK14 MAX MBTD1 MDM2 MDM4 MED12 MED13 MED14 MED15 MED4 MEN1 MET MITF MORF4L2 MRE11 MRGBP MTA3 MTMR3 MTOR MXI1 MYC MYCL MYCN NANOS1 NBN NCOA6 NEFM NF2 NFE2L2 NHERF1 NONO NPAT NUMB OBI1 OFD1 PAM PAXIP1 PBRM1 PCM1 PDHB PEX5 PHAF1 PHLPP2 PIK3R1 PIK3R2 PLAC1 PLEC PNKD POLA1 PPARD PRAME PRAMEF2 PRKACA PRKDC PRR5 PSPC1 PTEN PTPRK RAB40A RAB40C RAD17 RAD21 RB1 RBBP4 RBPJ RBX1 RC3H1 RC3H2 RHEB RIOX1 RNF126 RNF31 RPA2 RPGRIP1L RPS6KB1 RRAGB RUNX1T1 RYR1 SCHIP1 SENP3 SFPQ SHANK1 SIRT1 SMARCA2 SMARCB1 SNAP91 SOCS1 SOCS4 SOCS6 SORBS2 SOX3 SPEN SPTAN1 SQSTM1 SREBF1 SREBF2 SUPT20H SUPT7L SYNE2 TADA1 TADA2B TADA3 TAF10 TAF12 TAF9B TCL1A TFEB TFEC TOM1 TOM1L1 TOP2B TP53 TP53BP1 TP73 TRIM28 TRRAP TSC1 TSC2 TTI1 TXNIP UBE2I ULK1 USF1 USP2 USP22 USP25 USP8 UVRAG VHL WDFY3 WDR5 WRAP73 XPC XRCC5 ZNRF2
Column: FEB4-14-112-s001.xlsx-AF-contact-Supplemental_Table_S1_Tab_1_This_table_contains_the_protein_complexes_predicted_by_AF-contact_with_the_best_1000_contact_scores
Caption: are supported with high confidence by the other two programs: AF2Complex and FoldDock (Table **S1**)  Table S1. Top 1000 protein complexes predicted by AF‐contact, AF2Complex, and FoldDock  Click here for additional data file

Genes (253): ABL1 ACTL6A ADNP ADRB2 AGAP2 AHNAK AKAP6 AKAP9 AKT1S1 ANK1 AR ARHGEF12 ARID1B ARID4A ARPC2 ASB1 ASB2 ASTL ASXL2 ASXL3 ATG16L1 ATM AVEN BAP1 BCCIP BCL11B BCL7C BIRC6 BRCA1 CARD11 CBL CBLIF CCNB2 CDC27 CDH1 CDK11A CDK2 CDKN1A CEACAM21 CHD3 CLTC CNOT1 CNOT10 CNOT11 CNOT12 CNOT2 CNOT3 CNOT4 CNOT7 CNOT8 CNOT9 COL4A3 CREBBP CUBN CUL1 CUL3 CUL7 CUL9 DAXX DCLRE1A DCLRE1C DCP2 DCUN1D2 DEPTOR DLC1 DLG4 DNMT3A DPF3 DTL DYRK2 E2F1 E2F4 EGLN1 EGLN2 ELOA ELOB ELOC EP300 EPAS1 ERCC5 FAT1 FBXW5 FKBP8 FNIP1 FNIP2 FOXO1 GABRB2 GATA4 GATAD2A GATAD2B GGA3 GPBP1L1 GTF2H1 GTF2H2 HDAC1 HERC1 HGF HIF1A HIF3A HNRNPM HTT HUWE1 IGF1R IKBKG KDM2A KDM5A KDM6A KEAP1 KLHL12 KLHL3 KLHL5 KMT2C KMT2D LHX4 LRP1B LRRK2 MAGI2 MAGI3 MAML1 MAML2 MAPK1 MAX MCPH1 MED11 MED12L MED13 MED13L MED14 MED15 MED7 MED8 MET MLST8 MLXIP MLXIPL MNAT1 MNT MTOR MXD1 MXD3 MXD4 NAB2 NCOA3 NCOA6 NEFH NF2 NFE2L2 NONO PAGR1 PAXIP1 PCMTD2 PDHA1 PDHA2 PDHB PDHX PIK3CA PKMYT1 PLEC PNKD PPP1CA PRCC PRKAA2 PRKDC PRMT9 PRPF31 PRR5L PSPC1 PTEN PTPN23 RAB40B RANBP2 RANBP9 RB1 RB1CC1 RBBP7 RBBP8 RFC1 RHBDF1 RICTOR RNF152 RPS6KB2 RPTOR RSF1 RYR1 SETD2 SF3B3 SH3RF1 SHANK1 SHARPIN SIM2 SIN3A SKP1 SMARCA4 SMARCB1 SMARCC1 SMARCC2 SMARCD1 SMARCD2 SMARCD3 SMARCE1 SMYD2 SPEN SPSB1 SPSB2 SPSB4 SPTBN1 SPTBN4 STAG2 STAT3 STK11 SUN2 TBC1D10A TBC1D7 TCF3 TDP1 TFDP1 TFDP2 TFE3 TFEB THRA TLE1 TNK2 TNRC6A TNRC6B TNRC6C TOM1L2 TOPBP1 TP53 TP53BP1 TP63 TPT1 TRIM37 TRRAP TSC1 TSC2 TXNIP UBAP2L USP11 USP34 USP37 USP7 USP9X VHL VIM WDFY3 WDR5 WNK4 WRAP73 WSB1 YAP1 YWHAE ZHX2 ZNF512B
Column: FEB4-14-112-s001.xlsx-AF-contact-Unnamed_4

Genes (329): ABL1 ACE2 ACTL6A AKAP13 AKAP9 AKT1 ANKRD17 ANKRD9 APP AR ARHGEF10 ARID1A ARID2 ARNT ASB8 ASXL1 ASXL2 ATF2 ATM ATMIN ATRIP ATXN7 ATXN7L3 AURKA AXIN1 BAP1 BCL10 BCR BLM BMAL1 BMI1 BPTF BRCA1 BRCA2 BRD8 CARD11 CASQ2 CBL CCDC68 CCDC8 CCNB1 CCNB2 CCNC CCND2 CCND3 CCNE1 CCNE2 CCNO CCNT1 CCNT2 CDC20 CDC37 CDK1 CDK13 CDK2 CDK4 CDK5RAP2 CDK8 CDK9 CDKN1A CFTR CHD3 CHD4 CHEK1 CHUK CISH CLK2 CLTB CLTC CNOT1 CTNNB1 CUBN CUL2 CUL3 CUL7 CXXC1 DMAP1 DNAJC6 DNMT1 DNMT3B DNMT3L DVL2 DYRK1A E2F1 E2F3 EIF3F ELOA2 ELOC ENC1 EP300 EP400 EPC1 EPC2 EPOR ERBB2 ERCC2 ESR1 EZR FAT1 FBXL16 FBXL6 FBXW7 FEM1B FGA FGF11 FGG FH FLCN FOXD4L6 FOXO1 FUBP1 GABARAP GABARAPL1 GABRA1 GADD45A GC GRWD1 GSK3B GSN H2AC20 H2AX H2BC1 H3C1 HDAC1 HIF1A HIP1R HOMER2 HSPA1B HSPA8 HTR7 HTT IGLL1 ING1 ING3 INS IRS1 JAZF1 KAT2A KAT2B KAT5 KCNQ1 KDM1B KDM6A KEAP1 KLHDC2 KLHDC3 KLHL2 KLHL40 KMT2C KPTN KRAS LRIG1 LRR1 LRRK2 LYPD3 MAF MAFG MAFK MAGEA11 MAML2 MAP1B MAP3K7 MAP4K1 MAPK1 MAPRE1 MAX MBD2 MBTD1 MDM2 MDM4 MED13 MED14 MED15 MED4 MEF2D MEN1 MET MITF MORF4L1 MORF4L2 MRE11 MRGBP MSN MTMR3 MTOR MXI1 MYC MYCL MYCN NAV1 NBN NCOA1 NCOA6 NCOR1 NEFH NEFL NEFM NF2 NFE2L2 NHERF1 NPAT NR1I3 NR3C1 NUMB NXPH2 OBI1 OBSL1 OFD1 OPTN OTUD5 PAF1 PAXIP1 PBRM1 PCM1 PDE4DIP PDHB PDPK1 PER3 PHLPP2 PIK3R1 PIK3R2 PLAC1 PLEC PNKD PPARD PRAME PRAMEF2 PRKACA PRKAR2A PRKAR2B PRKDC PRKN PRR5 PSPC1 PTEN PTK2 PTPRF PTPRN2 RAB40A RAB40C RAD21 RB1 RBBP4 RBPJ RBX1 RELA RHOBTB3 RNF126 RNF31 RP2 RPA1 RPA2 RPGRIP1L RPS6KA1 RRAGB RRAGC RRAGD RTKN RUNX1T1 RYR1 SATB1 SENP3 SEPTIN4 SETDB1 SFPQ SH2D1A SHANK1 SKP2 SMARCB1 SNAP91 SNCA SOCS1 SOCS2 SOCS3 SOCS4 SOCS6 SORBS2 SOX3 SPEN SPTAN1 SQSTM1 SREBF1 SREBF2 SUPT20H SUPT3H SYNE2 TACC3 TADA1 TADA2B TADA3 TAF10 TAF12 TAF9B TCL1A TET3 TFE3 TFEB TFEC TOP2B TP53 TP53BP1 TP73 TPT1 TRAF6 TRIM28 TRIM37 TRIO TRRAP TSC1 TSC2 TSGA10 TTI1 TWIST1 TXNIP UBE2I UBR5 UCHL3 ULK1 USP2 USP25 VASP VHL WDR5 WRAP73 XPA XPC XPO1 ZEB1 ZSWIM8
Column: FEB4-14-112-s001.xlsx-AF2Complex-Supplemental_Table_S1_Tab_2_This_table_contains_the_protein_complexes_predicted_by_AF2Complex_with_the_best_1000_interface_scores

Genes (291): ABTB2 ADGRB2 ADGRL2 AHNAK AKAP13 AKAP6 AKAP9 AMOT ANK1 AP1B1 AP3B2 AR ARHGEF12 ARID1A ARID4A ARNT2 ARPC2 ASB1 ASB2 ASB6 ASB9 ASXL2 ASXL3 ATM AVEN BANP BAP1 BHLHE41 BRAT1 BRCA1 BTBD10 CALM1 CAPZB CARD11 CBL CCNB2 CCND2 CDC16 CDK2 CDK3 CDK5 CDKN1A CHD3 CLTC CNOT1 CNOT10 CNOT12 CNOT2 CNOT3 CNOT7 CNOT8 CNOT9 CREBBP CREBZF CRTC1 CUBN CUL1 CUL3 CUL4A CUL7 CUL9 CXXC5 DAXX DDX1 DLC1 DLG4 DNM1 DNMT3A DOCK7 DPF3 E2F1 EAF2 EGLN1 EGLN2 EGLN3 ELOA ELOB ELOC EP300 EP400 EPAS1 ERBB3 ERCC5 ERRFI1 FAT1 FBXW5 FLCN FMN2 FNIP1 FNIP2 FOSB FOSL2 FOXO1 G3BP1 GAB1 GAB2 GABRB2 GAK GATAD2A GATAD2B GGA1 GNA12 GPBP1L1 GTF2H1 H2BC3 HDAC1 HDAC2 HDAC6 HIF1A HIF3A HNRNPM HSPA8 HSPA9 HUWE1 IKBKG KAT5 KAT8 KDM6A KEAP1 KLHL12 KLHL3 KLHL5 KMT2C KMT2D LHX4 LMO2 LRP1B LRP6 LRRK2 MAFF MAGEC2 MAGI2 MAGI3 MAP2 MAP3K10 MAP3K3 MAPK10 MAPK3 MAPT MAX MCPH1 MDC1 MDM2 MED1 MED13 MED13L MET MGA MKS1 MLXIP MLXIPL MNT MSR1 MTOR MTR MUC1 MXD1 MXD3 MXD4 NAB2 NCOA6 NCOR2 NEFL NEURL4 NF2 NFE2L2 NFKBIA NHERF1 NKX2-5 NONO NOP53 NOXA1 NRBP1 NUB1 PAGR1 PALB2 PAXIP1 PBK PBRM1 PCMTD2 PDHA1 PDHA2 PELP1 PGAM5 PIK3CA PKMYT1 PLEC PNKD POLA1 PPARG PPP2R5C PRCC PRKAA2 PRKCA PRKDC PRMT9 PRR5L PSPC1 PTEN PTK2 PTPA RAB40B RANBP2 RANBP9 RB1 RBBP6 RBBP7 RBBP8 RHOA RIPK1 RNF2 RSF1 RYR1 SETD2 SH3RF1 SHANK1 SHARPIN SIM2 SIN3A SIRT1 SLC4A7 SLK SMAD3 SMAP1 SMARCA4 SMARCB1 SMARCC1 SMARCC2 SMARCD1 SMARCE1 SMYD2 SPEN SPSB1 SPSB2 SPSB4 SPTA1 SPTAN1 SPTBN1 SPTBN4 STAG2 STK11 SUN1 SUZ12 SYNJ1 TAF6L TBC1D10A TBC1D7 TEF TERF2 TET1 TFDP1 TFDP2 TFE3 TFEB THRA TNRC6A TNRC6B TNRC6C TOB1 TOPBP1 TP53 TP63 TRAF6 TRDN TRIM37 TRIO TRRAP TSC1 TSC2 TTI1 TWIST1 TXNIP UBAP2L UBE2A UBE2B UBE2S USP11 USP34 USP7 VDR VHL VIM VRK1 WDFY3 WNK4 WRAP73 WSB1 ZER1 ZNF512B ZSWIM8 ZYG11B
Column: FEB4-14-112-s001.xlsx-AF2Complex-Unnamed_4

Genes (335): ABL1 ACE2 ACTC1 AKAP13 ALDH3A2 ANKRD9 AP2A2 AP2B1 APBB2 APP AR ARID1A ARID2 ARNT ASXL1 ASXL2 ATF2 ATF4 ATG5 ATM ATMIN ATXN7 ATXN7L3 AXIN1 BAP1 BCL2L11 BLM BPTF BRCA1 BRCA2 BRD4 BRD8 BSG BYSL CA2 CARD11 CASQ2 CBL CCDC68 CCDC8 CCNB2 CCNC CCND1 CCND3 CCNT1 CD244 CDC37 CDC42 CDH1 CDK1 CDK2 CDK2AP1 CDK5RAP2 CDKN1A CDKN2C CEP164 CEP192 CFTR CHD3 CHD4 CHEK1 CHUK CISH CLK2 CLTA CLTB CNOT1 COL11A1 COL4A1 CRHBP CRTC1 CTNNAL1 CTNNB1 CUBN CUL3 CUL4B CUL7 DAPK1 DCN DISC1 DMAP1 DNAJC6 DNMT3L DVL2 DYRK1A E2F1 E2F3 EGFR EHMT1 EHMT2 ELOA2 ELOC EP300 EP400 EPC1 EPC2 EPHA3 EPOR EPS15 ESR1 ETS1 FAT1 FBXL16 FBXW7 FEM1B FGA FGG FOXO1 GABARAP GABRA1 GADD45A GAK GC GLI2 GPHN GPR183 GSK3B GTF3C1 H3-4 H3C1 HDAC1 HIF1A HIP1R HLA-A HLA-E HOMER1 HOMER2 HOMER3 HSPA1B HTT IGF1R IGLL1 ING1 ING3 IRS1 IRS2 ITCH JAZF1 KDM1A KDM4B KDM6A KIT KLHDC2 KLHDC3 KMT2A KMT2C KMT2D LAMC1 LATS1 LRIG1 LRR1 LRRK2 MAD2L1 MAF MAFG MAFK MAGEA11 MAML2 MAP1B MAP3K1 MAP4K1 MAPK1 MAPK8 MAPKAP1 MAPRE1 MAX MCAM MDM2 MDM4 MED13 MED14 MED15 MEN1 MET MID2 MMP7 MRE11 MSR1 MTA2 MTMR3 MTOR MXI1 MYC MYCN MYO7A NANOS3 NAV1 NBN NCOA1 NCOA6 NEFH NEFM NF2 NFE2L2 NHERF1 NONO NPAT NR3C1 NRIP1 NSD2 NUMB NXPH2 OFD1 PAM PAXIP1 PBRM1 PCM1 PCNA PDE4DIP PDHB PER3 PFN1 PHAF1 PIK3R2 PKN1 PLAC1 PLEC PML PPARD PPP1R13L PRAME PRAMEF2 PRCC PREX1 PRKACA PRKAR1A PRKCA PRKCB PRKDC PSPC1 PTEN PTK2 PTPRF PTPRK PTPRN2 PYGO2 RAB40A RAB40C RAB5A RAC1 RACK1 RAD17 RAD21 RADIL RB1 RBPJ RBX1 RC3H2 RELA RHEB RNF126 RNF31 RNGTT RP2 RPA1 RPA2 RPGRIP1L RPS6KB1 RRAGB RTKN RUNX1T1 RYR1 SATB1 SCN2B SENP1 SENP3 SETDB1 SFPQ SH2D1A SHANK1 SIRT1 SKP1 SKP2 SMARCA4 SOCS1 SOCS2 SOCS3 SOCS4 SOCS6 SORBS2 SOX3 SOX9 SPEN SPOP SPTAN1 SQSTM1 SREBF1 SREBF2 SUPT20H SUPT7L SYNE2 TACC3 TADA1 TADA3 TAF12 TAF9 TCL1A TFE3 TFEC TGFBR2 TOM1 TOM1L1 TP53 TP53BP1 TPT1 TRIM28 TRIO TSC1 TSC2 TSG101 TSGA10 TXNIP UBC UBE2E2 UBE2I UBQLN1 UBR5 UBTF UFL1 UHRF1 ULK1 USF1 USP2 USP22 USP25 USP8 VASP VHL VPS72 WDR5 WRAP73 WWP2 XPC YWHAE ZNRF2
Column: FEB4-14-112-s001.xlsx-FoldDock-Supplemental_Table_S1_Tab_3_This_table_contains_the_protein_complexes_predicted_by_AF2Complex_with_the_best_1000_pDockQ_scores

Genes (292): ABL1 ADGRB2 ADGRL2 ADRB2 AHNAK AKAP13 AKAP6 AKAP9 ANAPC7 ANK1 APEX1 APP ARID1A ARID1B ASB1 ASB2 ASH2L ASTL ASXL2 ASXL3 ATM AVEN BAG5 BAIAP2 BAP1 BCL7C BIRC6 BRCA2 CAPZA1 CAPZB CARD11 CBFA2T3 CBL CBLC CBLIF CCNB2 CDC16 CDK2 CDK3 CDK9 CDKN1A CELA2B CHD3 CLTC CNOT1 CNOT11 CNOT12 CNOT2 CNOT3 CNOT7 CNOT8 CNOT9 COL4A3 COPE CREBBP CREBZF CRTC1 CUBN CUL1 CUL3 CUL4A CUL7 DCAF1 DCLRE1A DCLRE1C DCP2 DDX6 DEPTOR DGKZ DLC1 DLG4 DNAJA1 DNM1 DNMT3A DPF3 DYRK2 EEF2 EHMT1 ELOA ELOB ELOC EP300 EPAS1 ERBB3 EXO1 FAT1 FBXL19 FBXW5 FMN2 FOXO1 GABRB2 GAK GATAD2A GNB1 GPBP1L1 HDAC1 HDAC2 HDAC5 HDAC6 HERC1 HERC5 HIF1A HNRNPM HSPA1B HSPA1L HSPA8 HSPA9 HTT HUWE1 INO80 IRS1 ITPK1 KAT2A KAT2B KAT5 KDM4C KDM4D KDM6A KEAP1 KLHL20 KLHL28 KLHL5 KMT2C KMT2D KPNA4 KPNB1 L3MBTL3 LAMP2 LHX4 LRP1B LRP6 LRRK2 MAD2L2 MAGEC2 MAGI2 MAGI3 MALT1 MAML2 MAP2 MAPK1 MAPK3 MAPK9 MARK1 MAX MDC1 MED1 MED12 MED13 MED14 MED7 MET MGA MLST8 MLXIP MNT MSR1 MTOR MXD1 MXD3 MXD4 NCOR2 NEFH NEFL NEFM NEURL4 NFE2L2 NFKBIA NHEJ1 NHERF1 NOC2L NONO NOXA1 NUB1 PAXIP1 PBRM1 PCMTD2 PDHA1 PDHA2 PDHX PDK1 PDK2 PELI1 PIK3CA PKMYT1 PLEC PLK3 PNKD PPARG PPP1CA PPP1R13L PRCC PRKAA1 PRKCA PRKCD PRKCZ PRKDC PTCH1 PTEN PTK2 PTPN23 RAB40B RANBP10 RANBP9 RB1 RBBP7 RBPJ RELA REV1 RHEBL1 RHOA RHOG RIPK2 RNF19A RYR1 SETD2 SH3RF1 SHANK1 SIM2 SIN3A SIRT1 SMARCA4 SMARCB1 SMARCC2 SMARCD1 SMYD2 SMYD3 SOS1 SPEN SPSB1 SPSB2 SPSB4 SPTAN1 SPTBN1 SPTBN4 SSTR2 STAG2 STK11 STRBP SUCO SUN1 SUN2 SYNE2 SYNJ1 TAF1B TAOK3 TBC1D10A TBC1D7 TDP1 TELO2 TEP1 TERF2 TFE3 THRA TNFAIP3 TNK2 TNRC6A TNRC6B TNRC6C TOP2B TOPBP1 TP53 TP53BP1 TP53BP2 TP63 TRADD TRAF6 TRDN TRIM32 TRIM37 TRIML2 TRIO TRRAP TSC1 TSC2 TSPYL2 TXNIP UBAP2L USP34 USP37 USP7 VHL VIM WDFY3 WDR5 WRAP73 WRN WSB1 XRCC6 YAP1 YWHAE ZNF512B ZSWIM8
Column: FEB4-14-112-s001.xlsx-FoldDock-Unnamed_4

Genes (86): ANK1 ASB1 ASB2 ASTL ASXL3 ATM BAP1 CDH1 CDKN1A CHD3 CLTC CNOT10 CNOT9 CUL3 CUL9 DAXX DCLRE1C E2F1 E2F4 ELOA ELOB ELOC FAT1 FNIP1 FNIP2 GABRB2 GATAD2A GATAD2B GTF2H1 GTF2H2 HDAC1 HGF HUWE1 KEAP1 KLHL12 KLHL3 KLHL5 KMT2C KMT2D MAML1 MAX MED13 MED7 MET MTOR MXD1 MXD3 NFE2L2 NONO PCMTD2 PDHA1 PDHA2 PIK3CA PKMYT1 PSPC1 PTPN23 RAB40B RB1 RICTOR RNF152 RPTOR SIN3A SMARCC1 SMARCC2 SMARCD1 SMARCD2 SMARCD3 SMARCE1 SPEN SPSB1 SPSB2 SPSB4 SPTBN4 STAG2 TBC1D10A TFE3 TOM1L2 TP53 TP63 TRIM37 TRRAP TSC1 USP34 VHL WRAP73 WSB1
Column: FEB4-14-112-s002.xlsx-AlphaFold_models-Unnamed_4
Caption: energy change associated with each mutation at the PPI interface is provided in Table **S2**  Table S2. Differences of free energy changes of mutations in the interfaces of AlphaFold‐predicted protein complexes and experimentally determined protein complexes  Click here for additional data file

Genes (82): ARID1A ASXL1 ASXL3 ATM ATXN7 BAP1 CCNB2 CDK2 CHD3 CLTA CLTB CLTC CNOT10 CNOT9 CUL3 CUL7 CUL9 DYRK1A ELOC ERCC2 FAT1 FLCN FNIP1 FNIP2 GABRA1 GABRB2 GATAD2A GATAD2B GTF2H1 GTF3C1 HDAC1 HGF ING1 KDM6A KEAP1 KLHL3 KMT2C KMT2D LRIG1 MAML2 MED12 MED13 MET MTOR MXD1 MXD3 MYC NFE2L2 NONO PBRM1 PDHA1 PDHA2 PDHB PIK3CA PSPC1 RAD21 RB1 RHEB RICTOR RPTOR RRAGB SFPQ SIN3A SMARCB1 SMARCC2 SMARCD2 SMARCE1 SOCS1 SPEN SPSB2 SPTBN4 STAG2 TBC1D10A TFE3 TFEC TP53 TRIM37 TRRAP TXNIP USP34 VHL WDR5
Column: FEB4-14-112-s002.xlsx-AlphaFold_models-Unnamed_8

Genes (58): AKT1S1 ANK3 ASB9 BCL2L1 CDKN1A CLTC CNOT9 CREBBP CUL2 CUL3 DDX6 DNMT3A DPF2 E2F1 ELOB ELOC EP300 EPAS1 ERCC3 FBXL17 FNIP2 GTF2H1 GTF2H2 HGF HIF1A HIF1AN KEAP1 KLHL11 KLHL3 KMT2C LATS2 MAX MTOR MXD1 NF2 NFE2L2 NONO PDHA1 PIK3CA POLR2A PPP1R13L PSPC1 RAC1 RICTOR RPTOR RRAGC SETD2 SMARCA4 SMARCC1 SMARCC2 SMARCD1 SMARCE1 STAG2 SUN2 TP53BP1 TP53BP2 TSC1 VHL
Column: FEB4-14-112-s002.xlsx-PDB-Unnamed_3

Genes (62): AKT1S1 ANK3 ARID1A ARNT BCL2L1 CLTB CLTC CNOT9 CUL2 CUL3 DDX6 DNMT3A DPF2 ELOB ELOC EP300 EPAS1 ERCC2 ERCC3 FBXL17 FLCN FNIP2 GTF2H1 HGF HIF1A HIF1AN KLHL11 KLHL3 MET MTOR MXD1 MYC NF2 NFE2L2 NONO PCNA PDHA1 PDHB PIK3CA PIK3R1 POLR2A PSPC1 RAC1 RAD21 RB1 RHEB RICTOR RPTOR RRAGC SETD2 SFPQ SMARCB1 SMARCC2 SMARCE1 SPTBN4 STAG2 SUN2 TP53 TSC1 TSC2 VHL WDR5
Column: FEB4-14-112-s002.xlsx-PDB-Unnamed_6

Paper: PMC10761929
